Paper: PMC13538227
Gene lists read by software from the paper's tables and supplementary files (Rummagene). Names were converted to human gene symbols, whatever the organism studied; row order is not kept.

Column: v1.xml-Table_1-Gene
Genes (38): TGFB2, EFEMP2, RNASEH2B, COL4A2, PLOD3, COL5A2, IFIH1, ADAR, COL4A3, MYLK, FBLN5, PRKG1, TGFBR1, TGFB3, SKI, FLNA, COL3A1, COL4A1, FOXE3, NOTCH1, TREX1, MFAP5, COL4A4, COL4A5, SAMHD1, COL5A1, ACTA2, RNASEH2C, PLOD1, ELN, TGFBR2, MYH11, ABCC6, LOX, SLC2A10, RNASEH2A, FBN1, SMAD3
